Source: Rummagene, which extracts columns of genes from supplementary tables. Genes are given as human symbols even where the study used another organism, and not in the table's order.

Genes (8): TGM3 APOC1 TLR3 PCSK9 ANGPTL4 APOC3 TLR1 TCN1
Column: 41467_2024_Article_49990.nxml-Table_1-Protein

Genes (508): ADGRG1 DKK1 REG1A AIF1L FCGR3A QSOX2 SPINT2 ARHGEF25 LOXL3 CD244 B4GALT7 PLXNC1 PDCD6 IGFBP4 IRF3 TBCB NT5C VOPP1 LDLRAP1 FCN3 NT5DC3 WFIKKN2 GSTZ1 SRL LGALS3BP NQO2 PRCP RGMA PRKCSH BPI FER TXNDC15 SELPLG NELL1 ITLN1 PMM2 CXCL12 F10 RNASE4 NTNG1 NFASC TMEM190 GREM1 CRTAM TFF1 IFNAR1 GUSB PZP ICAM1 SERPINB8 SRGN S100A6 NTM DEFB1 MBL2 MANBA ENGASE CLSTN1 CPA4 CPNE1 PKLR KIRREL2 PDHX LIPN ANXA2 S100A12 MCF2L NRP1 TXNDC12 SERPINC1 TSTD1 SEMA5A ACAN RBP4 JAG1 ENPEP PPIC PIANP LTF NMRAL1 SPARC PLEKHA1 SIGLEC5 UROS SCG3 HTRA1 UCMA ISG15 F2 ESM1 TPP1 CRTAC1 IL2RA B4GALT1 APOE CRYBB1 CTSO NLGN2 SCARF1 ITIH1 IL27RA DEFA5 HGFAC MMP7 RSPO4 GC NCAN TNC FLRT3 EMILIN3 TCL1A AMY2A PRSS57 PNLIPRP1 PSG4 LRP4 SIGLEC14 COMP DNER TNFSF14 CD8A FAM20A DKK3 OXT EBI3 IBSP REN VWC2 TPSB2 PSME2 TEPSIN PAICS PRSS1 ARF4 GLRX2 TLL1 TES CX3CL1 SPINT1 GMPR2 GM2A CST1 ADAM23 TCN1 ADGRE2 GBP1 TIRAP CNRIP1 GPC1 SIRPB1 IL1RAP PAM COL6A2 LILRB5 FGFBP3 APOC3 MFGE8 SIGLEC9 DLL4 ITIH2 PPP1R14A DLK1 QPCTL PPP1R1A HSPB1 C1QC FJX1 CA1 THBS3 SERPINB4 PLA2R1 CPOX GCA FAH CCL25 CPQ HDHD3 LILRA3 CTRB1 SIGLEC7 GZMA NTRK3 APOA4 SERPINB13 ALDOC TLR3 AOC2 PPA1 KLK10 MAN1C1 LILRA4 KDR CP FAM171A1 MRC2 EPHA1 CCL14 F11 CASP3 TXNDC5 SELP PSG5 SEMA7A TALDO1 ECHS1 CCL18 GSTM1 IGLL1 KREMEN1 NPPB WFIKKN1 GSTT2B HMOX1 PTGES2 FGF2 APOA5 NME4 IL33R PILRA MMP10 TNFAIP6 DPT FSTL1 CD209 IGFBP3 GFRA2 SPP1 DECR1 GPC5 PROK2 SVEP1 CXCL6 SLAMF7 B3GAT3 COL1A1 APRT FCMR RNASE3 KNG1 FGL1 CNTN2 EGFLAM NCAM1 KLK12 PSG9 FUT3 WFDC1 CD5L PLXNA4 LPO HTATIP2 TNFSF12 LCT BCHE CCL22 C9 FRZB PLA2G2A DNAJC17 LYZ CA3 RECQL PRTN3 AKR1A1 RIDA PDGFRL LUM THBS4 RMDN1 GPNMB SPOCK3 BID CHGB FCGR2A BTD LANCL1 MGAT1 PLOD3 SMPD1 CCL21 STAT6 IL1R2 KLK8 RETN RTP4 IGDCC4 DPP7 C1RL C1S CHI3L1 TLR1 ARFIP1 MMP1 ART3 CPXM1 ABO TGM3 FCRL4 SIAE ST3GAL1 CPM GALNT16 LBP GSN SULT1A3 LILRA2 DPEP1 REG1B CRIPTO ACAA1 PEAR1 IL36R THSD1 BPNT2 SFTPB CTSS TEK ALAD EVL C5 INHBB NCAM2 VTN PSAP ASIP FAM177A1 FUT5 ACE FAIM RNASE1 ATRN PFKM CMPK1 DSC2 CRABP2 ABLIM3 LAG3 RAB21 DDOST LILRB1 RBP5 MFAP2 LILRA6 MFNG LILRB3 LYPD3 CCT5 BTNL8 TPSAB1 NID1 PLXNB2 PNLIP GAA SERPINA1 CEL LILRA5 SERPINE2 CADM3 PRSS27 CNTN1 CDNF ADA2 ARSA S100A7 PRSS2 ICAM5 APOBEC3G CTSZ SDSL C7 COCH RAB31 EPHA10 CTSD KIAA1549L BIN1 PTPRS TNFRSF1A RAB6B ALDOB CD48 ELANE LAP3 SERPINF1 TPST1 BCAM LILRB2 FTL CA10 ANGPT2 CFHR5 GNLY TMEM132C FCGR3B CNTN4 LRIG1 SOD3 ITPA ZG16B PPA2 ARHGAP25 CRYGD ENPP7 CNDP1 NAGPA ENO3 HP SPINK6 IL5RA SPARCL1 CMBL FCN2 LDHB A2ML1 GRN NID2 IL6R HHIP TLE5 PDCD1LG2 VIT B3GNT8 LAMC2 FCRLB SFRP1 AMY2B IL17RA CDH17 NTN4 DECR2 IL22 CTRB2 MPPED2 ENG POSTN CTSH APOC1 TFF3 PCSK9 LECT2 CHGA DNAJB14 SPATA20 IL1RN CHRD PNP OLFM2 FUT8 SHANK3 BLVRA CCL16 ITIH3 MMP8 QPCT CYB5R2 FLT4 DUT PLXND1 SIRPG RIGI PGP PLAUR CD177 PEBP1 PSAPL1 CCN4 ARHGAP45 OLFM1 GREM2 MAPK12 CFHR4 PIP GRAP2 CRNN NPNT TAPBPL TNR PCYOX1 ACP6 HBZ HMG20B MUC16 SLITRK1 ALKBH3 SWAP70 CXCL1 RNASE2 WWOX DSCAM ADAM22 CASS4 CYB5D2 CLEC3B CCL3 MXRA8 CHIT1 KLK11 PTGFRN COLEC11 SDF2 ANGPTL4 FCGR2B CD7 MFAP4 CA6 PRDX1 BCAN RSPO1
Column: 41467_2024_49990_MOESM4_ESM.xlsx-Supplementary_Data_6-Unnamed_4

Genes (24): COLQ SERPINA1 HNF4A LRFN2 LRP1 MC1R CCND2 PCSK9 WNT7B GCKR PHACTR1 ZPR1 LPA FLG PLCD1 ANKRD55 NOS3 NOD2 SYNE1 NPC1L1 IL2RA MTNR1B KCNQ1 APOE
Column: 41467_2024_49990_MOESM4_ESM.xlsx-Supplementary_Data_8-Unnamed_21

Genes (8): ZPR1 TGM3 PCSK9 F2 TCN1 TLR3 TLR1 ANGPTL4
Column: 41467_2024_49990_MOESM4_ESM.xlsx-Supplementary_Data_9-Unnamed_16

Genes (6): FLG TMC3 MYOC RPL3L HMCN2 NOD2
Column: 41467_2024_49990_MOESM4_ESM.xlsx-Supplementary_Data_10-Unnamed_16

Paper: PMC11245513
